Paper: PMC6977111
Source: Rummagene, which extracts columns of genes from supplementary tables. Genes are given as human symbols even where the study used another organism, and not in the table's order.

Column: JCLA-34-e23009-s001.docx-2-Genes
Caption: of 5% CO2 in an incubator at 37°C. Reagent details were listed in Table **S1**  Click here for additional data file
Genes (5): ASS1 COPS4 DRG1 IMPDH2 SOX4
